Paper: PMC4603357
Source: Rummagene, which extracts columns of genes from supplementary tables. Genes are given as human symbols even where the study used another organism, and not in the table's order.

Column: NIHMS64036-supplement-3.xlsx-Suppl_Table_5-Unnamed_2
Caption: generation of such events in TCF3-HLF-positive ALL given the close proximity to RSS motifs (**Supplementary Table 5**)
Genes (18): BACH2 BTG1 CDKN1B ERG GPR19 IGH IGL LRP2BP MAFK NCOR1 PAX5 PIGL PLEKHA2 SNX25 TACC1 TOX VPREB1 ZNF566

Column: NIHMS64036-supplement-3.xlsx-Suppl_Table_6-Unnamed_15
Caption: generation of such events in TCF3-HLF-positive ALL given the close proximity to RSS motifs (**Supplementary Table 5**)
Genes (31): ALDH1A1 ALOX12B AMY2B BACH2 BCL7C CALN1 CAMK4 CASR CLASP1 CNTNAP3 DNAH3 DST ERGIC1 FAM193A GPR19 H4C8 HLF IL6R KHDRBS1 LRCH1 MAP2K2 MYOZ3 NCOR1 PAX5 PBX1 SNX25 TACC1 TOX WASF2 WDR7 ZNF566

Column: NIHMS64036-supplement-3.xlsx-Suppl_Table_7-Unnamed_2
Caption: generation of such events in TCF3-HLF-positive ALL given the close proximity to RSS motifs (**Supplementary Table 5**)
Genes (22): ATRNL1 C6orf89 CLEC16A COA1 DDX3X FLT3 GNB1 INSR KMT2D KRAS LEF1 NRAS NUMA1 PAX5 PLEKHB1 PTPN11 RFT1 SEC16A TBL1XR1 TCF3 TTC28 ZNF263

Column: NIHMS64036-supplement-3.xlsx-Suppl_Table_7-Unnamed_3
Caption: generation of such events in TCF3-HLF-positive ALL given the close proximity to RSS motifs (**Supplementary Table 5**)
Genes (22): ATRNL1 C6orf89 CLEC16A COA1 DDX3X FLT3 GNB1 H3C1 INSR KRAS LEF1 NRAS NUMA1 PAX5 PLEKHB1 PTPN11 RFT1 SEC16A TBL1XR1 TCF3 TTC28 ZNF263

Column: NIHMS64036-supplement-3.xlsx-Suppl_Table_9-Unnamed_1
Caption: generation of such events in TCF3-HLF-positive ALL given the close proximity to RSS motifs (**Supplementary Table 5**)
Genes (362): A1BG AASS ABCB4 ABHD15 ABHD17B ADARB1 ADCY9 ADGRA3 AEBP1 AFAP1L1 AFDN AFF3 AHDC1 AKR1B1 ALDH5A1 ALKAL2 AMER1 AMOT APBA1 APBB2 APCDD1 ARHGEF9 ARID5B ARPP21 ASAP2 ATP10D ATP1A3 AUTS2 BACH2 BANK1 BCAS4 BCL6B BCL7A BCR BEND5 BEST3 BLK BLNK BTBD3 C15orf62 CAMK2D CARMIL2 CASD1 CCDC106 CCDC85C CD19 CD22 CD72 CD79A CD79B CD81 CD9 CDKN2A CEP68 CERS4 CIAO3 CIITA CILK1 CLEC14A CLEC2D CLIP2 CMTM8 COL27A1 COL5A1 COQ10A CPNE7 CRIM1 CRMP1 CTPS1 DAB2IP DACT1 DBN1 DDR1 DIP2C DIPK1B DIRAS1 DLL3 DNLZ DNTT DOCK9 DPEP1 DTNBP1 DTX1 E2F5 EBF1 EFCAB13 EFNB2 EHD3 ELL3 ELOVL2 EMP2 ESAM ETV5 EYA4 EZR F13A1 F2RL3 FAAH FADS3 FAIM FAM111B FAM171A1 FAM3C FAM43A FBXO25 FBXO31 FBXW8 FCMR FCRLA FOXO1 FOXO6 FPGS GALNT14 GALNT7 GAMT GDF11 GH1 GNAZ GNG7 GPC2 GPM6B GPR176 GPRIN1 GPSM1 GPX7 GRAP GRID2IP HERC5 HIVEP2 HLA-DOA HMCES HMHB1 HPS4 HRK IFNLR1 IFT140 IFT22 IGLL1 IKZF2 IL12RB2 INKA1 INSR IRS1 JUP KCNJ16 KCNMB3 KCNQ5 KLC2 KLF8 KLHL14 LAMA5 LAMC1 LARGE1 LARGE2 LCN10 LCN6 LDLRAD4 LDOC1 LEF1 LIG4 LMF1 LRFN2 LRIG1 LRP5 LRP6 LRRC14B LSM7 MAGED1 MAPKBP1 MEF2C MEGF8 MGAT5B MGMT MMP11 MPZL1 MS4A1 MSI2 MT1X MTCL1 MTCL2 MYB MYL6B MYLK MYO18A MYO5C MZB1 NAV1 NCBP2 NCKAP5 NDRG4 NEIL1 NFATC4 NIBAN3 NID2 NINL NKD2 NPPC NPY NRG3 NRN1 NSG1 NT5E NTHL1 NUDT11 OR2B6 P4HA2 PACSIN3 PALD1 PANX1 PAOX PARD3 PARP1 PARP15 PAWR PAX5 PBXIP1 PCBP4 PCDH9 PDLIM1 PHYHD1 PIK3C2B PITPNM2 PKD2 PKIA PLA2G15 PLEKHG1 PLEKHG4B PLXNB1 PNPLA7 POPDC1 POU2AF1 PPFIBP1 PPM1E PPM1K PRAG1 PRDX1 PRKCE PSD3 PTCH1 PTK7 PTPRCAP PXDN QRSL1 RAB30 RABEP2 RAG1 RAG2 RALGPS2 RAPGEF3 RAPGEF5 RASAL1 RB1 RCAN1 RCBTB2 RCSD1 RHOBTB1 RHPN1 RIMS3 ROR1 SAMD4A SARDH SCARB1 SCD5 SDC1 SDK2 SEPTIN1 SERINC2 SETD7 SFMBT1 SH2D4B SH3PXD2A SLAIN1 SLC16A2 SLC23A1 SLC25A4 SLC35E3 SMAD1 SNX25 SOX8 SPINDOC SPRING1 SPTBN1 SSBP2 STIM2 STK32B STK39 STRBP STS SYT1 SYT11 TAFA5 TARS3 TBC1D19 TCF3 TCF4 TCFL5 TCL1A TCL1B TENM4 TERF2 TERT TIFA TLCD5 TLE1 TMCO4 TMEM106A TMEM121 TMEM243 TMEM263 TNFRSF13C TOP2B TRIM32 TRPV1 TTC24 TULP4 TYSND1 UBASH3B UGT3A2 UGT8 UNC13B USP11 USP13 UXS1 VASN VAT1L VPREB1 VPREB3 VSIG10 WASF1 WDR86 WFS1 WWC3 YPEL1 ZBTB10 ZBTB12 ZBTB47 ZC3H12D ZC4H2 ZCCHC7 ZDHHC23 ZFYVE9 ZHX2 ZMAT3 ZNF107 ZNF138 ZNF22 ZNF251 ZNF253 ZNF385D ZNF428 ZNF439 ZNF559 ZNF608 ZNF675 ZNF70 ZNF704 ZNF737 ZNF75A ZNF775 ZNF91 ZSCAN16 ZSCAN18

Column: NIHMS64036-supplement-3.xlsx-Suppl_Table_11-Unnamed_1
Caption: generation of such events in TCF3-HLF-positive ALL given the close proximity to RSS motifs (**Supplementary Table 5**)
Genes (166): ABCD2 ACACB ACSM3 ADAM23 ADGRL2 AJAP1 AKR1C3 ALOX5AP ARHGEF4 ATP8A2 BAIAP2L1 BMP2 BMP3 C1orf226 C3AR1 CAMP CC2D2A CCDC78 CD33 CDC42EP2 CDH4 CEACAM8 CEMIP CHST2 CLSTN2 CLYBL CNN2 CNTN5 CR2 CTNNAL1 DBNDD1 DDIAS DDIT4L DEFA3 DEPTOR DLG2 DOCK6 DPYD DPYSL3 DRAM1 DSC2 DYNC1I1 ECM2 EDNRB EEPD1 EFEMP1 ENTREP2 EPHA7 EPX ERRFI1 EVA1C F3 FAT3 FBXO25 FERMT2 FKBP5 GAB1 GDAP1 GPC4 GPM6B GPR83 GREB1 GRK5 HAGHL HLF HPGD HS6ST2 HTR2B IFT57 IGSF11 IRAK3 IRGM ISG20 ITGAM ITPR1 ITPRIPL2 JPH1 KBTBD11 KCNK12 KIAA1217 KLHL13 LATS2 LGR5 LMO2 LPAR1 LPCAT2 MCTP1 MDFIC MDM2 MMP25 MMP7 MRAP2 MSRB3 NEURL1 NPTX2 NRTN NRXN3 NUDT11 NUDT7 OR7A5 OSR2 P2RX5 P2RY14 PARVG PDE9A PDGFD PDK4 PECR PEG10 PEG3 PFKFB2 PLCH1 PLCL1 PLD5 PLXND1 PRG3 PROM1 PRSS21 PTGIR PTMS RAB31 RBM24 RRAS2 RYK SESN1 SHISA2 SLC16A1 SLC16A11 SLC27A1 SLC47A1 SLC7A2 SLIT2 SLITRK5 SMIM3 SNAI2 SOCS2 SRGN STAG3 STXBP5L SULF2 SUSD3 TBXA2R THSD7A TM6SF1 TMEM130 TNFRSF12A TNFSF4 TNNI3K TP53INP1 TRIB3 TRIM72 TRIQK TSPAN6 TSPAN8 TTC28 TTC29 TXLNB VENTX VNN1 VNN2 WDR49 WIPI1 YBX3 ZBTB16 ZC2HC1A ZIM2

Column: NIHMS64036-supplement-3.xlsx-Suppl_Table_12-Unnamed_1
Caption: generation of such events in TCF3-HLF-positive ALL given the close proximity to RSS motifs (**Supplementary Table 5**)
Genes (222): ABHD12B ABHD15 ADAMTS12 ADAMTS7 AKAP12 AMBP AMN AMOT ANGPT2 ANKRD50 ANKS1B ANO8 AOX1 AQP5 AR ARHGEF11 ARHGEF25 ARPP21 ASIC2 ATRNL1 BAMBI BEND4 BIK BLK BMPR2 C14orf132 C1orf198 CACHD1 CACNA1B CACNA2D4 CACNB3 CACNG4 CAMK4 CAPG CASKIN2 CCDC81 CD200 CD58 CD96 CDH2 CECR2 CHPF CHST6 CMTM7 CMTM8 COBL CPA6 CPN2 CRACD CRYM CSF2RB CSMD1 CYFIP1 DCHS1 DCHS2 DLGAP2 DOCK10 DTX3 ELAPOR2 ELFN2 EPAS1 EPB41L5 EPHA3 EPHB6 EXTL3 FAM124A FAM169A FAM3D FAT1 FBLN7 FFAR1 FGFR2 FHOD3 FMNL2 FMNL3 GALNT14 GATM GCSAM GLDC GLI3 GLT1D1 GOLGA3 GP5 GPD2 GPRIN1 GRB10 GREM1 HHIP HIP1R HS6ST1 IGSF3 IKZF3 IL7R IQCE IRAG2 IRX2 ISM1 ITGA8 ITIH3 JAG2 KANK1 KCNA3 KCNA6 KCNJ12 KCNMA1 KIF12 KIF16B KLHL33 LARGE2 LDLRAD3 LPAR5 LRP4 LRRC15 LRRC28 LY9 MACROD2 MAGI1 MAP1A MAP3K20 MAP7D2 MELTF MERTK MEX3B MLLT11 MSANTD3-TMEFF1 MSI2 MTCL1 MTURN MYBPH MYO18B MYT1L NCAPD3 NEDD4 NGB NHSL1 NID2 NINL NIPA1 NUCB2 NYNRIN OSBPL5 PAX5 PBX1 PCBP3 PDCD1 PHACTR3 PHLDA3 PHLDB2 PITPNC1 PITPNM2 PLXDC2 PLXNB1 PPP1R14C PRKCZ PRR15 PSEN2 PTGFRN RAB15 RADIL RASIP1 RNF175 RORB RTN4R SBSPON SCCPDH SDC4 SEMA4C SEMA6C SEMA6D SGCB SH2D4B SH3BP4 SHANK1 SHROOM3 SIMC1 SLAMF1 SLC25A29 SMC1B SNTA1 SNX33 SORBS1 SORBS2 SOX11 SOX4 SP4 SPTLC3 ST3GAL2 SYNJ2 SYNPO SYT1 TACC2 TCERG1L TFAP2C TLR10 TMEFF1 TMEM63C TOX2 TP53I13 TRIB2 TRIM16 TRIM2 VANGL2 VASH1 VASH2 VCL VIPR2 VPS26B VWC2 VWCE WNT16 XKR4 ZAP70 ZBTB46 ZNF423 ZNF43 ZNF57 ZNF618 ZNF682 ZNF695 ZNF711 ZNF730 ZNF823

Column: NIHMS64036-supplement-3.xlsx-Suppl_Table_13-Unnamed_10; NIHMS64036-supplement-3.xlsx-Suppl_Table_13-Unnamed_11
Caption: generation of such events in TCF3-HLF-positive ALL given the close proximity to RSS motifs (**Supplementary Table 5**)
Genes (32): BARX2 EN1 FOXA1 FOXA2 FOXD1 FOXF2 FOXK1 FOXL1 FOXO3 FOXP1 HBP1 HHEX HLF HLTF HMGA1 HOXA1 HOXA13 HOXA5 HOXB9 HOXC13 HOXC9 HSF2 JARID2 KDM5B LHX5 OTP PDX1 POU6F1 SRY STAT3 TBX20 UNCX

Column: NIHMS64036-supplement-3.xlsx-Suppl_Table_14-Unnamed_10; NIHMS64036-supplement-3.xlsx-Suppl_Table_14-Unnamed_11
Caption: generation of such events in TCF3-HLF-positive ALL given the close proximity to RSS motifs (**Supplementary Table 5**)
Genes (13): ETS1 GABPB1 HIVEP1 INSM1 KLF1 KLF3 NR3C1 PAX9 PBX1 SPI1 TCF15 ZBTB3 ZNF589

Column: NIHMS64036-supplement-3.xlsx-Suppl_Table_15-Unnamed_1; NIHMS64036-supplement-3.xlsx-Suppl_Table_15-Unnamed_7
Caption: generation of such events in TCF3-HLF-positive ALL given the close proximity to RSS motifs (**Supplementary Table 5**)
Genes (121): ABCD2 ACACB ACSM3 ADAM23 ADGRL2 AJAP1 AKR1C3 ARHGEF4 ATP8A2 BAIAP2L1 BMP2 BMP3 C1orf226 C3AR1 CCDC78 CDC42EP2 CHST2 CLSTN2 CLYBL CNN2 CNTN5 CR2 CTNNAL1 DDIAS DDIT4L DEFA3 DEPTOR DLG2 DPYSL3 DRAM1 DSC2 DYNC1I1 ECM2 EDNRB EEPD1 EPHA7 FAT3 FBXO25 FERMT2 FKBP5 GAB1 GDAP1 GPC4 GPM6B GPR83 GRK5 HLF HPGD HTR2B IFT57 IGSF11 IRAK3 ISG20 ITGAM ITPR1 ITPRIPL2 JPH1 KBTBD11 KIAA1217 KLHL13 LGR5 LPCAT2 MCTP1 MDFIC MDM2 MMP7 MRAP2 MSRB3 NEURL1 NPTX2 NRTN NUDT7 OR7A5 OSR2 P2RY14 PARVG PDE9A PDGFD PDK4 PEG10 PEG3 PFKFB2 PLCH1 PLCL1 PLD5 PROM1 PRSS21 PTGIR RAB31 RBM24 RRAS2 RYK SLC16A1 SLC16A11 SLC27A1 SLC47A1 SLC7A2 SLIT2 SMIM3 SNAI2 SRGN STXBP5L SULF2 SUSD3 THSD7A TM6SF1 TNFSF4 TNNI3K TRIQK TSPAN6 TSPAN8 TTC28 TTC29 TXLNB VENTX VNN1 WDR49 WIPI1 YBX3 ZC2HC1A ZIM2

Column: NIHMS64036-supplement-3.xlsx-Suppl_Table_15-Unnamed_6
Caption: generation of such events in TCF3-HLF-positive ALL given the close proximity to RSS motifs (**Supplementary Table 5**)
Genes (122): ABCD2 ACACB ACSM3 ADAM23 ADGRL2 AJAP1 AKR1C3 ARHGEF4 ATP8A2 BAIAP2L1 BMP2 BMP3 C1orf226 C3AR1 CCDC78 CDC42EP2 CHST2 CLSTN2 CLYBL CNN2 CNTN5 CR2 CTNNAL1 DDIAS DDIT4L DEFA3 DEPTOR DLG2 DPYSL3 DRAM1 DSC2 DYNC1I1 ECM2 EDNRB EEPD1 EPHA7 FAT3 FBXO25 FERMT2 FKBP5 GAB1 GDAP1 GPC4 GPM6B GPR83 GRK5 GSG1L2 HLF HPGD HTR2B IFT57 IGSF11 IRAK3 ISG20 ITGAM ITPR1 ITPRIPL2 JPH1 KBTBD11 KIAA1217 KLHL13 LGR5 LPCAT2 MCTP1 MDFIC MDM2 MMP7 MRAP2 MSRB3 NEURL1 NPTX2 NRTN NUDT7 OR7A5 OSR2 P2RY14 PARVG PDE9A PDGFD PDK4 PEG10 PEG3 PFKFB2 PLCH1 PLCL1 PLD5 PROM1 PRSS21 PTGIR RAB31 RBM24 RRAS2 RYK SLC16A1 SLC16A11 SLC27A1 SLC47A1 SLC7A2 SLIT2 SMIM3 SNAI2 SRGN STXBP5L SULF2 SUSD3 THSD7A TM6SF1 TNFSF4 TNNI3K TRIQK TSPAN6 TSPAN8 TTC28 TTC29 TXLNB VENTX VNN1 WDR49 WIPI1 YBX3 ZC2HC1A ZIM2

Column: NIHMS64036-supplement-3.xlsx-Suppl_Table_21-Unnamed_1
Caption: generation of such events in TCF3-HLF-positive ALL given the close proximity to RSS motifs (**Supplementary Table 5**)
Genes (132): ABCD2 ACACB ACSM3 ADAM23 ADGRL2 AJAP1 AKR1C3 ALOX5AP ARHGEF4 ATP8A2 BAIAP2L1 BMP2 BMP3 C1orf226 C3AR1 CCDC78 CD33 CDC42EP2 CEMIP CHST2 CLSTN2 CNN2 CNTN5 CR2 CTNNAL1 DDIT4L DEPTOR DLG2 DOCK6 DPYD DPYSL3 DRAM1 DSC2 DYNC1I1 ECM2 EDNRB EEPD1 ENTREP2 EPHA7 ERRFI1 F3 FAT3 FBXO25 FERMT2 GAB1 GPM6B GPR83 GREB1 GRK5 HAGHL HLF HPGD HS6ST2 HTR2B IFT57 IGSF11 IRAK3 IRGM ISG20 ITGAM ITPR1 JPH1 KBTBD11 KCNK12 KIAA1217 KLHL13 LATS2 LGR5 LMO2 LPAR1 MCTP1 MDFIC MMP25 MRAP2 MSRB3 NPTX2 NRXN3 NUDT11 P2RX5 PARVG PDE9A PDGFD PDK4 PECR PEG10 PEG3 PFKFB2 PLCH1 PLCL1 PLD5 PROM1 PRSS21 PTGIR PTMS RAB31 RBM24 RRAS2 RYK SESN1 SHISA2 SLC16A1 SLC16A11 SLC27A1 SLC47A1 SLC7A2 SLIT2 SLITRK5 SNAI2 SOCS2 SRGN STAG3 SULF2 SUSD3 TBXA2R THSD7A TM6SF1 TMEM130 TNFRSF12A TNFSF4 TRIB3 TRIQK TSPAN6 TSPAN8 TTC29 TXLNB VENTX VNN1 VNN2 WDR49 WIPI1 ZC2HC1A ZIM2
